Paper: PMC7057947
Gene lists read by software from the paper's tables and supplementary files (Rummagene). Names were converted to human gene symbols, whatever the organism studied; row order is not kept.

Column: or-43-04-1147.nxml--Gene
Caption: from PubMed (www.ncbi.nln.nih.gov) and the primers were designed using Primer 3 software (Version 0.4.0) (**Table I**)  Primer sequences used in the studyMMP-1MMP-7MMP-9MMP-10MMP-13MMP-14SNAIL-1SLUGTWIST-2CK-19CDH-1ASMAFN-1VIMACTB
Genes (10): KRT19, ACTB, SNAI2, MMP10, MMP13, ACTA1, MMP14, VIM, MMP9, MMP7
